Paper: PMC12507584
Gene lists read by software from the paper's tables and supplementary files (Rummagene). Names were converted to human gene symbols, whatever the organism studied; row order is not kept.

Column: DataSheet1.pdf-3-Protein
Genes (11): BMP5 IGF1R CXCR5 AREG FGF2 MUC1 CSF1R CD44 CD81 CXCL12 IL17A
